Gene lists read by software from the paper's tables and supplementary files (Rummagene). Names were converted to human gene symbols, whatever the organism studied; row order is not kept.

Genes (11): ABCG8, APOB, APOE, CELSR2, HFE, LDLR, MYLIP, NYNRIN, PCSK9, SLC22A1, ST3GAL4
Column: AJC-23-120.nxml--Gene
Caption: list of only six GLGC SNPs for the computation of the FH weighted score (**Table 1**)  Polygenic FH risk score in variants increasing the LDL-C level in the previously described studiesPCSK9CELSR2APOBABCG8SLC22A1HFEMYLIPST3GAL4KIAA1305LDLRAPOEE3/E3E3/E4

Paper: PMC7222642
